Paper: PMC12798976 (part 1 of 2)
Source: Rummagene, which extracts columns of genes from supplementary tables. Genes are given as human symbols even where the study used another organism, and not in the table's order.

Column: pone.0336127.s014.csv--Human_Hg38_SYMBOL
Genes (1363): UBXN7, DNAJC14, KCNC2, DENND5B, PRR14L, CHAT, HM13, PLEKHH3, DAB2IP, ISL1, ST18, SLIT3, GRB14, RALGAPA2, NT5C1B-RDH14, HNRNPM, WNT1, MSL2, ZNF281, VTI1A, LMX1A, CSNK1A1, CHMP4B, NR2F1, HTATIP2, KCNMA1, EFNA5, TAOK3, DCLK1, SEPSECS, CDK5RAP3, DLG1, FILIP1, ENO4, MBNL2, DSCAML1, PINX1, DRC11L, CDH18, LGI1, SIM1, HNRNPH3, PJA1, BRPF1, ITPRID1, SIAH3, ZNF407, PARVA, DNM3, FAM171A1, CDKN3, GRHL2, LOXL4, CDCA2, R3HDM1, ITCH, KIAA1549L, SIX1, ZBTB16, PELI1, EBF3, CHN1, CIROZ, KCNH7, GIT1, PLEKHA6, KCNIP1, ATAD2B, PPP1R12A, ELK3, FOXI3, NRG1, SLIT2, ROBO2, GAL3ST4, PKDCC, LHX8, CCNT2, RGS7, LRP1, UNC5A, ATP2B2, EPHB3, FOXN3, MED26, ZSWIM6, DSCAM, IQSEC1, PSD3, RUNX1T1, UNC79, PLXNA2, MMP2, FBXO38, ETV1, WNT4, FMN1, CYP7B1, COA3, CNTLN, DBN1, OLFM1, SLC26A8, TLE4, SMG7, TLK2, BCOR, TLN1, ZC3H3, CREB5, CSDE1, CCL27, TNR, DACH1, ETV5, SP3, BEND4, AIM2, TUBGCP4, EXT1, EBF1, GRIK3, AOPEP, GRHL1, ACTG2, CELF3, DENND2C, GRM1, SLC41A1, GRM4, KDM2B, SEM1, KIRREL3, RIMS1, ACTL6B, DAG1, RAD50, EMILIN1, MAP7, EIF4A2, GTPBP2, CTR9, ID4, NAV2, ACVR1B, SRF, RBM15, PHACTR2, ADGRL2, FBLN1, AKAP8L, PTBP2, HS3ST2, RCN1, NFIA, ARHGEF12, SPRY2, PBX1, OTX2, IPPK, COL4A5, MRPS22, RABGGTA, TAB2, SFXN5, NDUFS4, MSANTD1, SYT7, RALGAPA1, SEMA5B, MET, MAP4K4, FBXL4, EPHB2, LUC7L, PKP4, RBMS1, ANAPC5, MAGI1, RACGAP1, VCP, EBF2, ASIC1, PSMC4, TRAPPC8, SRSF11, WNT7A, FAM181A, PDE4D, SEMA3F, FBN1, RBFOX2, SOX6, ZNF692, DICER1, DCHS1, TBX3, GDF6, STRBP, RBM39, ESRP1, BLCAP, PPARG, QKI, ANKS1A, EEFSEC, PPP1R21, HNRNPL, GCG, ELP4, KCNJ12, TMEM183A, DNM1, BCL11B, VPS13B, AP4S1, CACNA1D, MLEC, MPRIP, LRBA, ICOS, TYW3, KIF3C, WEE1, CCDC28A, RARA, ACSF3, CELSR2, CAMKMT, C1QL1, LRP1B, LEF1, HP1BP3, NOG, CD40, SP4, HECTD3, FOXO6, MSH6, BCL11A, DRGX, CALU, TFEC, RBBP7, TIAM1, DIAPH1, NRG2, BTRC, RFTN2, WDR33, SP9, MEF2C, RYBP, UBE4A, GPR3, COL27A1, ELN, POGZ, INO80, CADPS, TCHP, SGCD, RANBP17, MZT1, SLC8A2, ARHGEF7, NEO1, RNF103-CHMP3, ASB18, DMRT1, RNF220, PLEKHO2, CSNK1D, VSTM2L, RXRB, PRKAA2, PARP11, NHEJ1, ATXN2L, SORBS1, WASF2, PANK1, GPR101, ZBTB34, MTX2, ZNF148, BIN3, SAMD5, PARD3B, MVK, TENM3, HTRA2, PRDM1, GPAT3, SLC7A2, FRYL, SMARCA2, SHOC2, PPP2R2A, CDH6, MGST1, PTPRF, ZBTB20, CADM1, SRA1, MKRN1, SOX5, TNC, MEF2D, LSAMP, UNCX, PTPRA, BCL2L2-PABPN1, YAE1, MMP14, BMF, SLC43A2, ANKRD52, IL20RB, PAX2, CSNK2A3, ZNF521, MRPL28, KLHL32, PDIK1L, CSMD2, MKNK1, GRIA1, EN1, CLPB, CSF3R, SETD1A, TANC1, HOXA11, KCNC1, KCNJ4, NSD3, TAF4B, TEAD1, ATP5MF-PTCD1, SCN2A, TPRG1, LUC7L3, HIVEP2, ACTN1, WSB1, MSRA, FERMT2, MTOR, FRAS1, THRA, ATOH8, HAPSTR1, BICD2, VPS13D, RNF10, KLF12, SIK3, FBXW8, STXBP6, R3HCC1L, FOXP2, CXCL12, E2F8, KIAA0825, PLEKHM3, ARHGAP21, WLS, BAG6, DRD2, PTPRT, PKHD1, TWIST1, CTBP2, DOCK10, PTPN4, CCN3, GPR137C, GPRC5B, ZBTB18, KLC1, DLX6, CCDC178, ANKUB1, CTNNA1, FAM13B, SLC24A2, OPCML, ANKFN1, CDH23, PPFIA2, DENND1A, ZNF827, MDFIC2, DPF3, TSPAN31, TNIK, CLVS1, TLX3, UNC5D, RAD54B, PKM, LRMDA, FLOT2, HAAO, RIMS4, TMEM178B, KDR, CDH22, TLE1, GADD45A, USP15, HRK, CNTN6, PODXL, ALX1, STARD10, FAM199X, AHCYL1, ANAPC10, MYLK, C12orf75, NOL4L, SMPD3, CIT, HTR1B, NAA25, MAPK8IP2, SATB1, AKAP6, ZBTB43, ANAPC7, CHCHD3, KPNA6, PHAF1, IRX3, ZNF462, KLF5, INSIG2, PIPOX, BRMS1L, TAFA5, DGKD, RAD51B, FGFR1, SLC14A2, ANKRD28, TXNDC11, SDCCAG8, ARAP3, C1QL4, PAX6, PPP4R3A, LMNA, XYLT2, NCOA6, RBFOX1, KHDRBS2, WRN, C16orf78, EVX2, SMARCC2, SPATS1, PEX14, CDIN1, SAP30BP, USP25, CSTPP1, PDSS2, KCNIP4, GPHN, APH1A, RUNDC3B, CPA4, FBXL17, SLITRK5, VRK2, RIN2, RUFY3, HPD, ETNK1, HNF4G, NKPD1, ATP5MC3, NCR2, UTP11, DAB2, NRXN2, TERF2, BACH2, MSL1, BBS2, MAPKAP1, CFAP77, SMG6, GOT2, PAX7, ARHGEF25, KMT2D, RXRA, CDK5, KCNC3, SLC1A3, PI4KB, NRAP, WDR81, SEPHS2, LZTS2, PRMT8, FSCN3, LMX1B, MYT1L, GPATCH8, KDM5A, HMBOX1, PHYHIPL, FLOT1, EVI5, PPP1R1B, HOXC4, EPC2, CARM1, RRP15, LRPPRC, EFNB1, USP7, MCTP1, NELL1, PCBP2, SRCAP, UBTF, SEPTIN3, ZBTB7B, CELF4, KIF16B, HNRNPA1, LRIG3, FHL1, PAH, GK2, ERFL, PTPRD, TRPC4AP, KCNC4, PRDM6, NASP, DPYD, ASCC2, USP34, MYOG, CFDP1, FSHR, MAT2A, LPP, WDR72, EIF1B, GRM7, KPNB1, DDX17, NRBP2, KDM4B, WWP2, LINGO1, BMP6, NIPBL, SH3PXD2A, PAPPA, ABCC5, LSM12, PAX5, BARHL2, RNF115, MBTD1, HNRNPAB, FNDC3B, FOXN1, KCNK10, RHOBTB1, SPOPL, PRKD1, OLA1, ADD3, ZCCHC7, CARMIL3, ASS1, PKNOX2, NUP93, CTNNA2, MYO3B, SPATA17, BRAF, SPRED2, PPP1R15B, STAC3, PIM1, GLCCI1, THSD4, TEX10, SKAP1, KIF5A, ASB8, NFE2L1, MSMP, CDAN1, ZNF503, HIPK1, MACO1, ARHGAP35, RBM6, HEATR5A, EHF, GLS2, LDB1, HDAC9, TLN2, NFIB, MEIS1, KCTD16, KIF26B, RARB, USP3, REEP2, CCDC171, IGF2BP3, TCF20, NEB, DDR2, NFIX, NEUROD6, ANKRD17, MIPOL1, MSI2, GRAMD1B, FMR1, CLTC, ARL15, PTK2, SHTN1, EWSR1, LRRN3, TNRC6A, NHSL1, ONECUT1, HES5, TBCA, PHLDA1, DPCD, METTL9, CABP7, TRA2B, TBX4, PNN, WNT10B, DOC2A, CREBZF, TOP1, ADNP, EPHA4, RBFOX3, COPZ1, ATG10, MAFB, ZFR, LDB3, TNKS, MED24, SELENOT, IFT43, FOXF2, CCT6B, CELSR3, EPHA3, ATG5, CAV2, BASP1, GRID2, SF1, RPGRIP1L, SERTAD4, FXR1, OAZ2, CSNK2A2, ZNRF4, TRPC7, DGKB, RNFT2, MRM1, TRPS1, PCDH7, TAOK1, LDAH, CAMTA1, PRKCH, NHLH2, PDGFRA, HABP2, COLQ, TOX2, P4HA2, PRKCE, CASR, ANO4, POU3F2, ZNF703, DBX1, CD248, DPP4, ADAMTSL1, CTNND2, GPR26, USP54, ANKS1B, ZBTB38, STAG1, SIRPA, PLXNC1, PUM1, BRINP1, NLK, KLF9, CNOT1, GLIS1, IZUMO3, SPATA31D1, KCNH4, MAT2B, FAM219A, DYSF, WDR7, MRTFA, NDST4, SMUG1, ZNF326, ATG13, ETS1, PRDM8, ZFHX4, BTBD9, GNAS, ZNF831, HESX1, HNRNPR, HOXB7, PTCHD4, PRMT3, MDGA1, BCL6, TBC1D5, APBB1, CAMK2N1, ADAMTS6, CDK12, CMIP, TET3, SHOX2, EPHA7, VAC14, MYO10, LAS1L, ALPK1, SMYD2, INSM1, PTPRU, AHDC1, DAB1, YLPM1, NCBP3, BSN, KCNU1, MRPS9, THTPA, TRPM3, UNC5B, PEBP4, YPEL3, FAM204A, ABLIM1, CDK14, PIK3R1, SYNGAP1, CELF1, NELFE, DPP10, GRB7, RASEF, TBR1, ARHGAP15, FBXW11, FOXD2, HAND1, TRHDE, ZNF618, CTIF, SLC38A6, PLEKHA7, CDK6, JAGN1, LMO4, NR4A2, ELAVL4, PPFIBP2, SOSTDC1, NR6A1, TBX18, ADAMTS18, RNF19B, ATOSB, GPR37L1, VRK1, CALCOCO1, ONECUT2, KIF12, CYP26B1, DLL4, MAD1L1, RBM10, SGIP1, CNTFR, CXXC5, PTH1R, DMRTA2, SF3B2, TCF4, PCDHGA12, DCTN1, SALL1, LHX4, KAZALD1, ACACA, PEX2, ZFHX3, RRAGC, TSHZ2, SLF1, KALRN, MYL6, MYL3, LRRC7, KIAA0319L, ERI3, MECOM, CRACD, PELO, TMEM260, TMCO5A, CTNNA3, BTBD3, ALDH1B1, ELMO1, METTL23, MSX1, CA10, CTNNBL1, ACSS3, DPH6, HES1, ATG4C, ARL3, TTC34, BNC2, RAI1, FERD3L, RAP1GAP, NPAS4, PRPF3, DAZAP1, LTBP3, TOMM40L, TRIM3, TFAP2B, ARB2A, IFNGR1, NACC2, LMO3, WDPCP, KCNH5, SYT1, VAPB, ARRDC3, PSAT1, LRRC3B, NR5A1, POLR3B, PTPN5, PLPPR1, PID1, CLCN3, ZNF366, TIAL1, ST7, FGF6, CUX2, SKAP2, MED29, RAD54L2, CDC6, ZBTB44, MBIP, ROBO3, DNAH1, SYPL2, ESRRB, U2AF2, TRIM66, PRRC2A, TINCR, CHD7, CAMKV, EHD3, MSX2, TLL2, CHD9, KATNAL2, HPSE2, CNGA4, SKOR1, MAPRE2, SPSB4, MYO18A, DUSP14, DCDC1, B3GAT1, FBXO33, ARID5B, URI1, STXBP5L, ERG, UPF2, TSHZ3, BAHCC1, CACNA2D2, MGAT5B, CLK1, PSMG2, ZNF436, GRIA2, SLC4A10, CCDC33, POU2F3, RBM26, NKX6-1, SLC8A1, DHX35, DPF1, KANSL1, PPM1E, HOXA1, TMEM182, MACROH2A1, AFG2A, SPEF1, NRGN, SLF2, ZNF608, ZIC4, ZNF507, ARX, ANXA1, DYRK2, FTCDNL1, NRIP1, HDGFL1, TRIO, MED13L, POU6F2, SPOP, MARK2, SLC12A1, RFX3, UBE2Z, NXPE2, TENM4, ACIN1, PDE1B, DIAPH3, FIGN, NLGN2, CRH, UPF1, PROX1, CNTN4, NEK7, RGS9, KLF4, MAP2K5, GDF5, MLLT6, TBL1XR1, SEZ6, GIGYF2, CNPPD1, OSR1, MARCHF3, CPS1, ZNF609, RPL38, USH2A, PIK3C3, CACFD1, HOXC5, NPAS3, WNT11, ZMYM4, GPAT4, TTN, HDAC7, GREM2, RIMS2, MEIS2, YPEL5, SHF, RORB, TDRKH, METTL3, LTBP1, GSX1, CASZ1, SOBP, MBNL1, KCTD15, MARCHF6, HAO1, FHIT, TTBK1, SOX14, C12orf42, SLC8A3, PDGFC, TLE3, RBM24, POLA1, ZNF423, RNLS, FLI1, RUSC2, SMARCD3, FGFR2, EIF3H, CLASRP, CDX2, FGF18, RTN4RL1, GPATCH2L, CRTAC1, EXT2, CACNA1E, MED1, PRPF40B, PRDM16, HOXB3, GNG2, PTPN13, ACVRL1, ENOX1, PALLD, SCN8A, METTL2B, ATOH1, DLG2, ADCY6, ETV6, UROC1, ARID1A, TPM1, SUPT6H, UBR4, SLC35H1, TNRC6B, DYNLL2, C8A, HKDC1, CREM, KCTD12, CHD8, KATNIP, PTPN6, SPR, NRXN3, PMFBP1, MLLT1, FOXB1, AXIN2, POLG, CEP128, NPR2, NTNG1, SH3GLB2, RSRC1, RUNX2, ZNF512B, ADCYAP1R1, SLC7A8, PAK5, MACF1, SHISA6, SATB2, FGF8, RAPGEF4, AKT3, TCF7L2, PLAG1, CADPS2, HNRNPK, HDAC1, C1orf87, ERBB4, FBXO32, RORA, BUB3, MLLT11, SLC22A17, TCEANC2, SPAG17, SMAD4, RAB14, SRRM3, MSI1, LATS2, MED13, CDK15, SPRY4, GRIK4, EIF4G3, PTPRG, PRUNE2, MPPED1, SKIDA1, GLI3, YTHDC1, GALNT5, MSANTD2, EHMT2, MYH7, AUTS2, TENM2, RBM4, HOXB6, PCMTD1, KLF7, CUX1, PHF12, HAS2, BBS9, ARID1B, KDM2A, PDZRN4, TRABD2B, FAM169A, PLCB4, ZFPM2, DDX18, BSX, VPS41, XPO7, TTLL5, PCDH9, SLC35F3, ERC2, MTDH, GPR61, CBFB, TSFM, EML6, AGAP1, ARHGAP23, ZNF267, DHX15, JAG1, ZNF536, ZNF740, NPEPPS, RBBP8NL, SAMD4B, CPEB3, SALL3, EXOC5, MAP3K7, TFAP2A, DCAKD, MAST2, RBM14-RBM4, RANBP10, PCDH8, RIC3, CNIH2, STMND1, POU4F2, LMAN1, PCDH1, EIF4G1, ACADSB, WWOX, TCF12, FOXD1, HIBADH, GLI2, BMP7, OSR2, KLHL42, FOXP1, DCX, CYB561D2, SETBP1, TSPAN9, PITX2, SHANK2, SRRM1, NISCH, FBXW7, SS18, MTF1, LRRTM4, SDSL, FOXP4, LIN7A, PTCH1, APC, SLC25A21, DRD3, PPP1R3A, SMAD6, HMGA2, EFNA1, MAP3K7CL, MORN5, MYO1D, CACNA1G, ROR1, WDTC1, NCOA2, RGS7BP, VSX2, MICALL2, LNPK, UBR3, PAIP2, ZNF185, LRRC41, DEPDC5, IQGAP1, MAML3, ZEB2, NTM, TOX3, MN1, CKAP4, ADCY3, DNAJC16, SPTAN1, CNNM2, ARGLU1, FEZF2, GTSF1L, AGAP2, WBP1L, PTPA, FTO, ASIC4, EEF1AKMT4-ECE2, CEP112, PBX3, FGF14, NFAT5, SAMD4A, CCDC92B, GRIN1, ZMAT4, SNTA1, CTDSPL, LHX2, NTRK3, LMO1, SPRY1, TRIP12, GPATCH2, PAPPA2, FAXC, PRRX1, HHEX, EIF4G2, DARS1, EYA1, JADE1, NOL4, FAM222A, KCNE4, ROBO1, NRL, KCNA2, IGF1R, SRXN1, FNDC1, FOXA1, GBA3, SYN2, VAPA, CATSPER3, PIK3C2B, PCCA, DTX1, NPAS1, CLTA, PURA, CELF2, KLHL29, FGFR3, POU2F1, FBXW4, DMBX1, AGO3, SSBP3, RBM12, SMAD7, RPS6KC1, CLSTN3, OLIG3, ARPP21, KDM5C, C4orf54, NRXN1, NPNT, TM9SF4, PHF21A, CPLX2, FAM193B, SCUBE1, PPM1B, DNAH8, GLIS3, CERCAM, GPD2, KLHL14, NPTN, CTAGE1, ACTN4, AGBL4, MGMT, ZNF513, CHD4, RAB6A, TSHZ1, NUF2, CACNA1H, FAF1, PDZD2, CSTF3, ESRRG, CLIC5, CHTOP, MECR, MPPED2, EPHA8, KCNH8, ZHX2, BCAS3, ATF7, TMC1, HNF1B, KCNH1, MSRB3, BCL9L, PTPRQ, FZD5

Column: pone.0336127.s014.csv--Cheetah_Aci_jub_2_SYMBOL
Genes (1237): PLEKHA6, MECOM, SOX6, PRMT8, TRIM3, PRKAA2, DOC2A, MORN5, PLXNA2, PLEKHA7, CPLX2, POU4F2, MRPS9, RXRB, YTHDC1, CRTAC1, TRAPPC8, ADRA1B, PLEKHM3, PDIK1L, PRR14L, ACTN4, DBN1, HKDC1, SYPL2, MDFIC, RUNX1T1, NR6A1, TMEM178B, NIP7, SLC25A21, PALLD, GRM7, NR5A1, MSRA, KLHL29, SYN2, ENOX1, R3HDM1, MGMT, MAML3, EIF4EBP3, ISL1, SETBP1, ARHGAP21, EEFSEC, KHDRBS2, TBX18, HIBADH, TGFB3, VRK1, NLGN2, ZFP91, CELF4, KDM4B, SLC35B3, HOXA13, TCF20, CCDC171, CSNK2A2, PPFIA2, ATOH8, CDAN1, SLC43A2, ELP4, MACF1, USP34, CREM, ARID1A, LMNA, TEAD1, PPP1R1B, GRIA1, LPP, HNF4G, IRF1, CHIC2, ETV5, KPNB1, CHAT, POU6F2, SLC41A1, CYLD, CDC5L, TLL2, PARP11, PLEKHH3, MTF1, NRXN3, TDRKH, SKOR2, NELL1, CXXC4, CTNNA3, ADCY6, CADM1, ZFHX3, GDF5, DUSP14, SORBS1, METTL9, MAST2, TNRC6A, ANAPC5, ZBTB20, DPF3, TCEANC2, UBE4A, TBCA, TAF4B, MKRN1, DMRTA2, BCAS3, MYLK, WWOX, ZBTB16, IQCH, MEIS2, PRMT3, HOXB3, CMIP, ROBO2, RNLS, UBR4, GIGYF2, CACNA1D, AFG2A, MPRIP, SP9, ZEB2, ARRDC3, EBF3, DGKD, CELF1, LRRC3B, ESM1, GRB7, RBFOX3, NEB, CDX2, HAO1, MEF2C, TBX20, TAOK1, SKAP2, CDK15, MAPRE2, HOXA4, SLF1, SPRY1, EEF1E1, ARGLU1, MACO1, NR2F1, ZNF148, OLIG3, KCNC3, NCOA6, PLXNC1, CNIH2, DIAPH1, FBXW11, HESX1, FGF18, FOXB1, NPAS3, DRD3, ACVRL1, ITPRID1, MRTFA, CSNK2A1, LAS1L, GK2, BMP2, FGFR2, CSTF3, HHEX, CCNT2, RUNX1, MYOG, LZTS2, ACTN1, PPARG, QKI, HNRNPM, PRPF40B, ROR1, KLF7, WBP1L, NOL4, SAMD4B, STARD10, GREM2, MSL1, TMCO5A, DACH1, ZNF513, ARHGEF12, ANKRD28, BCOR, DARS1, PITX1, ANGPTL7, POU3F2, DHX15, SLC24A2, RUSC2, PROX1, NPR2, HOXC6, URM1, MIDEAS, PCMTD1, CABP7, HEATR5A, FSCN3, TNKS, PPP4R3A, UBR3, SMPD3, FOXN1, TPM1, EXT1, ABCC5, SLC7A2, SUPT6H, SLIT3, COL4A5, MICALL2, SEMA3A, USP7, NR2F2, NIPBL, TNR, MECR, SOX5, MED13, MKI67, CCDC28A, BAG6, CASR, HNRNPL, PAPOLG, LMX1B, SEMA5B, SALL4, CALCOCO1, ESRP1, HNRNPA1, FBXO38, GRIK4, RBM6, DBX1, CREBZF, PLPPR1, ALPK1, HIVEP2, FOXN3, FILIP1, LHX5, NFAT5, EMILIN1, EPHB2, DPH6, CDH18, FZD5, PPM1B, MSANTD2, SOX1, UPF2, MTDH, ZFR, PPP1R3A, SPAG17, TSPAN9, DYSF, MAGI1, PDZRN4, MEOX2, TFEC, PTH1R, AGAP2, POLR3B, CA10, FAM169A, SS18, HOXA11, RIMS2, CACNA1G, GRAMD1B, CALU, CNTLN, WDR33, RCN1, ZBTB18, NSD3, ADGRL1, SERTAD4, UNC5B, ZIC5, JAG1, SKOR1, RPS6KC1, LMAN1, TTBK1, TRIO, KLHL32, POU2F3, SRCAP, FBXL17, PTPRD, RNF19B, IRX3, ATAD2B, ERLIN2, DNM1, POLG, AHCYL1, E2F8, SATB2, SGCD, ARPP21, ATOSB, FAM222A, OLFM1, FOXP4, PTPRU, TAOK3, FOXO6, RGS7, TOP1, PAX2, TBC1D5, ADAMTS6, CLCF1, LDB1, CDC6, CD40, BARHL2, QTMAN, RASEF, SH3PXD2A, LSAMP, LTBP1, TP53BP1, ASIC1, ANXA1, SF1, VSX2, TSHZ1, APH1A, ONECUT1, VPS13D, DAB2, LRP4, FAM171A1, ERBB4, FGF8, ERC2, TIAL1, ANO4, FAM13B, OTX1, TEX29, TAB2, PKP4, TMEM182, ATP2B2, WWP2, FMR1, ACACA, SCUBE1, LMO3, BTRC, SLC22A15, LRBA, HNRNPH3, AHDC1, SFXN5, HDAC1, PRPF3, CCL27, MBIP, PCBD2, ZNF185, PAX5, FAM219A, SCN2A, CACNA1E, PHYHIPL, ZBTB34, KMT2D, TLE3, GAL3ST4, TNRC6B, RALGAPA2, CNGA4, ZNF281, FGFR3, NHEJ1, NKPD1, APBB1, ANKRD17, NTRK3, ARHGAP35, ELMO1, CAMKMT, STXBP5L, SPRED2, CACNA2D2, TOMM40L, SLC35H1, SMAD6, IGSF22, COLQ, RBFOX2, MEIS1, WDR81, CTNND1, BSN, TUBD1, SHF, TLN2, ANAPC7, MYO10, GRM4, TMC1, EPHB3, RBM14, LRRTM4, JADE1, KCNH1, WNT7A, FBXW4, PSAT1, FMN1, PHF12, U2AF2, SMAD4, LOXL1, PEX14, PID1, KPNA6, CREB5, CLTA, NAA11, ZMYM4, RFX3, FAXC, SPACA6, ASCC2, NELFE, NPEPPS, NRXN2, PRDM6, TLX3, REEP2, PRKCE, RFTN2, EPC2, POGZ, HDAC7, IGF2BP3, RAI1, NPTN, SPATA17, GPATCH2L, CEP112, PAK5, TFAP2A, ARHGAP15, HAS2, DDR2, ARID5B, ADNP, CHD8, SCN8A, MARK2, ZSWIM6, MRM1, ANKS1B, NRBP2, KIF3C, CELF3, MAPKAP1, CTIF, KCNK10, ZNF608, GPR137C, AKAP8L, KCNH4, HOXC4, SRRM3, BBS2, PTCH1, MAD1L1, ZNF366, CDK12, GLI2, HNRNPK, KCNIP4, EIF4G1, RTRAF, MED26, PCDH1, TMEM183A, DMBX1, IQGAP1, DLG2, MAP7, ZNF436, MLEC, CDH23, CARMIL3, CCT6B, PMFBP1, ADGRL2, CNNM2, PPP1R12A, PNN, MSX1, KCNE4, FEZF2, DTX1, ZMAT4, RIMS4, SFXN2, BIN3, NEO1, RBM15, FNDC3B, SOBP, RIMS1, SLC8A3, ADD3, PARD3B, CPSF4, TSHZ3, PITX2, SPSB4, DENND1A, ZNRF4, CNOT1, NFIX, EPHA3, MAP4K4, TSPAN31, ETV6, LTBP3, DDX17, KDR, VCP, FOXI3, FLI1, CCN3, SMG6, SMUG1, UBE3A, ZBTB44, CLSTN3, MAT2A, BMP7, BCL6, VPS41, CBFB, DYRK2, MPPED2, INO80, RANBP10, LMO4, HS3ST5, CDH22, NFIB, CLASRP, CHTOP, DDHD1, SYT7, TET3, LRP1B, RALGAPA1, ATXN2L, PIPOX, GRHL1, PPP2R2A, KCNMA1, SRSF2, DSCAML1, PHF2, ARB2A, SLC35F3, RBFOX1, PAPPA, HOXB9, MAP3K20, MEF2D, AKAP6, COL27A1, LBX1, RAD51B, DCDC1, DLX6, PRDM16, USH2A, SNTA1, GPD2, PCBD1, STAG1, ZNF827, OAZ2, PDE4D, CSDE1, DRGX, UBXN7, RBM39, NT5C1B, RUNX2, ARHGAP23, METTL3, EXOC5, ZBTB38, BCL11B, LRRC41, DPYD, EML6, PCDH9, RANBP17, PDZD2, ZFPM2, VPS13B, CAMTA1, MGAT5B, PAH, SP3, AVIL, PKNOX2, WNK4, BMF, PGPEP1L, TMEM260, FRYL, KCNJ4, MAFB, GRIA2, LRRC18, COPZ1, RAP1GAP, UBE2Z, SRRM1, ZNF507, BMP6, WSB1, PPM1E, PAIP2, VAPA, FHIT, SNAP25, ID4, SLITRK5, DAB1, PTPRF, URI1, RBBP7, PAX6, CCDC33, SEZ6, NPAS1, MYL6, CRACD, KIF5A, TOX3, FBXO11, EWSR1, TICRR, KATNIP, MRPS22, SKAP1, WDPCP, CXXC5, NKX2-1, ARID1B, LMX1A, SPEF1, PSD2, MED29, IMMP2L, ATG13, KCTD16, OPCML, TANC1, SHOX2, FBXW8, SPOP, CDK5, ZNF512B, PIK3C2B, KIF12, LRMDA, HP1BP3, UNC5D, FLOT1, KLC1, R3HCC1L, TEX10, CCDC178, HDGFL1, NUP93, FERMT2, GRIK3, CASZ1, UROC1, PDSS2, SPOPL, ONECUT2, TIAM1, HES5, DSCAM, STAC3, NHSL1, PDE1B, DCLK1, FOXP1, SYT1, FTO, ADAMTSL1, RAD54B, NRAP, EFNA5, EHD3, SLF2, SLC1A3, MVB12B, TMEM33, TTLL5, DYNLL2, THRA, KCNJ12, CNPPD1, CDKN3, SDCCAG8, BEND4, PTPRG, DCAKD, ACSS3, MIPOL1, BACH2, USP54, KDM5C, CAMK2N2, SOX12, LGI2, ANKS1A, EIF4G2, ACTL6B, PTPRT, SOX2, FHL1, ABLIM1, PRDM8, CNTN4, PRRX1, KCNC4, VAC14, UPF1, HECTD1, GDF6, LIN7C, PAX8, ETV1, SMG7, PKHD1, GLS2, ADSL, ZNF536, BTBD3, DGKB, PTK2, MAPK8IP2, FIGN, APC, RFX4, ARHGEF7, WEE1, TNIK, RABGGTA, GPATCH8, ZC3H3, EBF2, MYL2, RPGRIP1L, IZUMO3, LHX4, MYOD1, BCL9L, SETD1B, HECTD3, NDUFS4, NTNG1, EFNB1, FBXW7, ELK3, KCNH5, MLLT11, ZNF609, ESRRG, CSMD2, RNF10, GLCCI1, INSM1, POU3F1, SPRY4, PURA, CLCN3, PAPPA2, C1QL1, SIX3, ESRRB, NOL4L, SIK3, KCNC2, SH3GLB2, NKX6-3, SSBP3, DLL4, C1QL4, ARL15, PTPN13, CEP76, SIAH3, NRIP1, LRIG3, TENM4, P4HA2, ERI3, PJA1, AUTS2, LUC7L3, ST7, XPO7, MAP3K7CL, PBX3, PPFIBP2, TFAP2B, PRRC2A, ATOH1, MYH6, ASB8, LRPPRC, FAM193B, PTPRA, RAD54L2, RUFY3, POU2F1, ZNF423, MSL2, MSX2, CDK5RAP3, KCNU1, KLHL14, FOXP2, PUM1, HHIP, ZFHX4, BHLHE22, SLC22A17, TCF4, NR4A3, CHD9, ZNF740, PFN2, VAPB, BNC2, WNT10B, MBNL2, LEF1, SALL1, CNTFR, MSRB3, TRIP12, EIF3H, ITGA1, DENND2C, FBLN1, DNM3, SLC12A1, GPR26, HM13, MBNL1, FXR1, DNAJC16, MAP2K5, PTPN4, B3GAT1, KDM5A, WNT1, HNRNPAB, NACC2, SHANK2, CHD4, DEPDC5, PLAG1, CUX1, AXIN2, DPP4, ROBO1, FAM181A, NLK, SLC4A10, RARA, MDFIC2, SEMA3F, KANSL1, SP8, HNRNPUL2, TRPC4AP, KLF9, CLPB, EFNA1, NRXN1, GPR3, CTNNA2, BUD13, TOX2, WASF2, PRUNE2, RIN2, NRG2, GLIS1, MYO1D, RBM26, TBX4, HDAC9, EHMT2, TENM2, CHD7, RARB, LATS2, RNF115, CPA4, NEK7, LHX2, YPEL5, LGI1, TWIST1, PRDM1, SHOC2, NR4A2, SKIDA1, SATB1, NCBP3, BTBD9, ACIN1, TXNDC11, ZNF407, SELENOT, MLLT1, ATG10, RYBP, TRPM3, HIPK1, ASS1, PTBP2, ZNF521, BRINP1, CSNK1A1, CTNND2, TRPS1, ETS1, RGS7BP, PIK3R1, RHOBTB1, CRH, MTX2, WDR7, PCDH7, ALX1, PELI1, PSD3, HOXB2, MYT1L, SHTN1, INHBA, PHACTR2, HOXC5, TBR1, CUX2, CADPS2, LOXL4, TMEM170A, EVI5, ZNF692, ZNF462, DPF1, SETD1A, EVX2, TRHDE, MDGA1, SGIP1, CIT, GPR101, DIAPH3, TCF12, RGP1, CEP128, PI4KB, PDE4DIP, ERG, PAX7, TSHZ2, SMARCA2, SLIT2, KDM2B, CTR9, FAM199X, USP3, TPRG1, PTPN6, SLC26A8, GIT2, NAV2, NRG1, YLPM1, TNC, UNC79, HTR1B, CLVS1, KDM2A, ARHGEF25, HTRA2, GRID2, DCHS1, MED13L, LDB3, TRABD2B, TCF7L2, NFE2L1, BCL11A, NEUROD6, BLCAP, DRC11L, AGAP1, LRRC7, WDTC1, CHN1, SPTAN1, USP15, CFAP77, CDK14, OSR2, CXCL12, IGFBP7, GLIS3, EPHA8, TLK2, EHBP1, LMO1, SPR, EIF4A2, INSIG2, PTPRQ, FAM204A, VPS18, ADCYAP1R1, ELAVL4, MKNK1, NISCH, CTNNA1, EIF4G3, SRF, VSTM2L, SHISA6, HRK, KIAA0319L, OLA1, PEBP4, NPAS4, DGCR8, LHCGR, RBM19, TTN, RBM24, NTM, SOSTDC1, FGFR1, SAMD4A, MSANTD1, ASIC4, TRPC7, RORB, FAF1, TENM3, EIF1B, RAB14, DDX18, FTCDNL1, DOCK10, THSD4, CTDSPL, NAA25, TMEM38B, GLI3, GRIN1, TLN1, DMRT1, BRAF, LRP1, LIN7A, TM9SF4, DNAH1, ACVR1B, WLS, PAQR3, ZSWIM8, CTNNBL1, MED24, SLC7A8, GPR61, HPSE2, HMX3, CCDC92B, EGLN2, MLLT6, SMG1, MPPED1, KLF12, NFIA, DNAJC14, RAPGEF4, KALRN, MSI1, FNDC1, POLA1, FAP, ADAMTS18, CAMK2N1, PCBP2, UBTF, MET, FBN1, PRKCH, MN1, ALDH1B1, FBXO32, MBTD1, AGO3, CHCHD3, RNF220, NASP, BMPER, TRA2B, CADPS, KCNC1, RORA, ATF7, ZNF831, EHF, GIT1, BRPF1, HOXA5, EBF1, XYLT2, PKDCC, DPP10, FBXL4, WNT11, ANKFN1, RBBP8NL, PANK1, SIX1, DAZAP1, TRIM66, ZCCHC7, GRM1, HNRNPR, FLOT2, CELSR2, POLL, MSI2, PBX1, DNAH8, NRL, PPP1R15B, SMARCD3, KATNAL2, GPHN, MYO3B, RTN4RL1, CPS1, DCTN1, CELF2, PINX1, ANKRD52, FGF6, PPP1R21, YPEL3, STRBP, LINGO1, DENND5B, NPNT, VTI1A, CPEB3, HMBOX1, ACTG2, LSM12, PLCB4, FAM110A, KLF5, RUNDC3B, MCTP1, CDK6, RBM10, NOG, CAMKV, TBL1XR1, BASP1, SMARCC2, GTPBP2, SF3B2, CLTC, TYW3, DLG1, CKAP4, GRHL2, DCX, RAB6A, KIF26B, KCNIP1, KIAA0825, SAP30BP, EXT2, CARM1, PABPC4, DDX39B, GADD45A, AKT3, HMGA2, PHF21A, MYO18A
